Paper: PMC3245612
Gene lists read by software from the paper's tables and supplementary files (Rummagene). Names were converted to human gene symbols, whatever the organism studied; row order is not kept.

Column: gb-2011-12-8-r72-S8.TXT--gene1
Caption: positives: it predicted 42 fusions in total, while deFuse predicted 1,670 (Additional files 7, **8**)  Additional file 8List of 275 fusion candidates reported by deFuse in MCF7 sample data  Click here for file
Genes (157): ACTB, ADGRG1, AMZ2, ANP32B, APLP2, ARFGEF2, ARID1A, ARID1B, ARL6IP1, ASPH, ATP6V1E1, ATXN7, ATXN7L3, BASP1, BCAS3, BCAS4, BICRAL, BIRC5, C8orf33, CALM1, CALR, CARM1, CDC50A, CDH1, CDH23, CHAMP1, CHD8, CIC, CKAP4, CLDN3, CLIC3, CTNNA3, CXXC4, DAZAP2, DDX55, DHX33, DLX6, EBP, EEF1A1, EEF1A2, EEF1G, EEF2, EIF1, EIF3A, EMP3, ERO1A, ESPN, EXOC4, FBRSL1, FOXA1, FTH1, FUS, GABRB3, GAPDH, GATA3, GATAD2B, GCN1, GNAS, GPATCH2L, GREB1, GTF2E1, HDAC1, HNRNPA3, HNRNPUL1, HSP90AA1, HSP90AB1, KCNN3, KMT2D, KRT18, KRT19, KRT8, LRRC75A, LSM14B, LY6E, MAN2B1, MCM4, MORF4L2, MTMR12, MYO1C, NAP1L1, NCOA3, NCOR2, NELFCD, NF2, NME1-NME2, NPM1, NRBP1, NUCLEOLIN, OGDH, PABPC1, PABPN1, PALM3, PAPOLA, PCSK2, PEDS1, PKM, PLXDC1, PLXDC2, PPM1G, PPP4C, PREX1, PTMA, PTMS, PTOV1, RABGGTA, RAF1, RNASE10, RPL13, RPL13A, RPL29, RPL3, RPL32, RPLP2, RPS12, RPS23, RPS24, RPS3, RPS6KB1, RSBN1, RTN4, S100A14, SAP18, SEC14L1, SGCG, SLC1A5, SLC38A2, SLC48A1, SLCO5A1, SLITRK2, SMAD2, SPOUT1, SSBP2, STEAP1B, SULF2, SZRD1, TBC1D8B, TBX2, TCOF1, TMPO, TOMM22, TOMM70, TOR1AIP2, TPST2, TPT1, TRIB2, TSEN15, TSNAXIP1, UBC, UNC45B, VMP1, WDR36, WDR89, XBP1, YIPF5, ZNF212, ZNF217, ZNF527

Column: gb-2011-12-8-r72-S8.TXT--gene2
Genes (122): ACTB, AGBL4, AK7, AKT3, ALDOA, ANHX, ANKRD30BL, AP1M1, APBB2, ARB2A, ARFGEF2, ATP1B1, ATP5MC2, BCAS3, BCL2L2, C8orf33, CBX4, CCBE1, CDH18, CHAMP1, CHRM3, CTNNA3, DHRS1, DHX33, DZIP1L, ECH1, EEF1A2, EIF4EBP1, ERBB4, FAM171A2, FBLN7, FBXL5, FBXO42, FRG1, FTH1, GAPDH, GATA3, GIPC1, GMCL2, GPC1, GRB2, GREB1, GSE1, HDAC8, HFM1, HIVEP1, HMGB3, HNRNPA0, HNRNPD, HSP90AA1, HSPB1, INTS4, IRAK3, KPNA6, KRT18, KRT19, KRT24, KRT8, LGMN, LNPEP, LRP1B, MALRD1, MCM6, MIPEP, MSI1, NBPF3, NLRP11, NPM1, NUCLEOLIN, NUP210L, NUP62, PARD6G, PCBD2, PKP4, PLEKHA6, POLDIP3, PPFIBP1, PPM1G, PRRT3, PTMS, RAB2B, RAPGEF3, RETSAT, RNASEH2A, RNF19A, RPL14, RPL4, RPL41, RPS3, RYR2, SCD, SET, SGCG, SHOC2, SIPA1L1, SLC35E3, SLC37A3, SLCO5A1, SMAD2, SMARCA4, SMYD2, SPATA17, STEAP1B, SULF2, SUMF1, TACR2, TAOK1, TET3, TMPRSS11B, TPRN, TRIP11, TTC39C, TXNRD1, UBL3, UNC45B, VAV3, VMP1, WWOX, YWHAZ, ZNF217, ZNF219, ZNF254

Column: gb-2011-12-8-r72-S8.TXT--gene_name1
Genes (159): ACTB, ADGRG1, AMZ2, ANP32B, APLP2, ARFGEF2, ARID1A, ARID1B, ARL6IP1, ASPH, ATP6V1E1, ATXN7, ATXN7L3, BASP1, BCAS3, BCAS4, BICRAL, BIRC5, C8orf33, CALM1, CALR, CARM1, CDC50A, CDH1, CDH23, CHAMP1, CHD8, CIC, CKAP4, CLDN3, CLIC3, CTNNA3, CXXC4, DAZAP2, DDX55, DHX33, DLX6, EBP, EEF1A1, EEF1A2, EEF1G, EEF2, EIF1, EIF3A, EMP3, ERO1A, ESPN, EXOC4, FBRSL1, FOXA1, FTH1, FUS, GABRB3, GAPDH, GATA3, GATAD2B, GCN1, GNAS, GPATCH2L, GREB1, GTF2E1, HDAC1, HNRNPA3, HNRNPUL1, HSP90AA1, HSP90AB1, KCNN3, KRT18, KRT19, KRT8, LRRC75A, LSM14B, LY6E, MAN2B1, MCM4, MORF4L2, MT-ND5, MTMR12, MYO1C, NAP1L1, NBPF15, NBPF8, NCOA3, NCOR2, NELFCD, NF2, NME2, NPM1, NRBP1, NUCLEOLIN, OGDH, PABPC1, PABPN1, PALM3, PAPOLA, PCSK2, PEDS1, PKM, PLXDC1, PLXDC2, PPM1G, PPP4C, PREX1, PTMA, PTMS, PTOV1, RABGGTA, RAF1, RNASE10, RPL13, RPL13A, RPL29, RPL3, RPL32, RPLP2, RPS12, RPS23, RPS24, RPS3, RPS6KB1, RSBN1, RTN4, S100A14, SAP18, SEC14L1, SGCG, SLC1A5, SLC38A2, SLC48A1, SLCO5A1, SLITRK2, SMAD2, SPOUT1, SSBP2, SULF2, SZRD1, TBC1D8B, TBX2, TCOF1, TMPO, TOMM22, TOMM70, TOR1AIP2, TPST2, TPT1, TRIB2, TSEN15, TSNAXIP1, UBC, UNC45B, VMP1, WASHC1, WDR36, WDR89, XBP1, YIPF5, ZNF212, ZNF217, ZNF527

Column: gb-2011-12-8-r72-S8.TXT--gene_name2
Genes (122): ACTB, AGBL4, AK7, AKT3, ALDOA, ANKRD30BL, AP1M1, APBB2, ARB2A, ARFGEF2, ATP1B1, ATP5MC2, BCAS3, BCL2L2, C8orf33, CBX4, CCBE1, CDH18, CHAMP1, CHRM3, CTNNA3, DHRS1, DHX33, DZIP1L, ECH1, EEF1A2, EIF4EBP1, ERBB4, FAM171A2, FBLN7, FBXL5, FBXO42, FRG1, FTH1, GAPDH, GATA3, GIPC1, GPC1, GRB2, GREB1, GSE1, HDAC8, HFM1, HIVEP1, HMGB3, HNRNPA0, HNRNPD, HSP90AA1, HSPB1, INTS4, IRAK3, KPNA6, KRT18, KRT19, KRT24, KRT8, LGMN, LNPEP, LRP1B, MALRD1, MCM6, MIPEP, MSI1, MT-ATP6, MT-CO3, NBPF3, NLRP11, NPM1, NUCLEOLIN, NUP210L, NUP62, PARD6G, PCBD2, PKP4, PLEKHA6, POLDIP3, PPFIBP1, PPM1G, PRRT3, PTMS, RAB2B, RAPGEF3, RETSAT, RNASEH2A, RNF19A, RPL14, RPL4, RPL41, RPS3, RYR2, SCD, SET, SGCG, SHOC2, SIPA1L1, SLC35E3, SLC37A3, SLCO5A1, SMAD2, SMARCA4, SMYD2, SPATA17, SULF2, SUMF1, TACR2, TAOK1, TET3, TMPRSS11B, TPRN, TRIP11, TTC39C, TXNRD1, UBL3, UNC45B, VAV3, VMP1, WASHC1, WWOX, YWHAZ, ZNF217, ZNF219, ZNF254

Column: gb-2011-12-8-r72-S9.TXT--gene1
Caption: predicted 42 fusions in total, while deFuse predicted 1,670 (Additional files 7, 8 and **9**)  Additional file 9List of 1,395 fusion candidates reported by deFuse in SKBR3 sample data  Click here for file
Genes (510): ABLIM1, ACAD10, ACLY, ACOT8, ACTA2, ACTB, ACTR2, ADCY6, ADGRG1, AFG3L2, AFMID, AHCYL1, ALDH3B2, ALDOA, AMZ2, ANHX, ANKHD1, ANKRD13A, ANKRD28, ANKRD30BL, ANP32B, ANXA11, ANXA6, APBB2, APLP2, APP, AQP3, ARFGEF1, ARGLU1, ARHGDIA, ARHGEF12, ARHGEF26, ARHGEF39, ARL11, ARL6IP1, ARNT2, ARPC1B, ASTN2, ATAD2, ATF6B, ATIC, ATN1, ATOX1, ATP2B1, ATP5F1A, ATP5F1B, ATP5MC3, ATRN, ATXN2, AUP1, BDH1, BIRC5, BLTP2, BRI3BP, BUD23, C11orf58, C19orf25, C8orf33, CACNA2D2, CALM1, CALR, CANX, CAP1, CAP2, CARD14, CARMIL1, CCDC142, CCDC144A, CCDC150, CCDC85C, CCND1, CCNL2, CD82, CDK12, CDKN1C, CDS2, CENPX, CEP120, CERS4, CIAO1, CKAP4, CLU, CNTN1, COG7, COL19A1, COPG1, COPS6, COX14, COX4I1, CPSF1, CPT1A, CRHR1, CRYBB2, CSE1L, CTDSPL, CTSD, CYCS, CYTH1, DAG1, DCTN4, DDX42, DGKD, DHRS2, DIAPH1, DNAAF5, DSG3, DSP, DSTN, DUSP8, ECH1, ECHDC1, EEF1A1, EEF1D, EEF2, EIF1, EIF3C, EIF3CL, EIF3D, EIF3K, EIF4A1, EIF4B, EIF4G1, EIF4G2, EIF5A, ELF3, ELOC, ELOF1, ENO1, EPHX2, ERBB2, ERF, ERGIC1, ERVK3-1, EXOSC7, EXPH5, EZR, FAM107A, FAM110B, FAM91A1, FASN, FBL, FBXO31, FERRY3, FGD4, FGD6, FHOD3, FKBP4, FNDC10, FRG1, FUS, GABPB2, GABRB3, GANAB, GAPDH, GBP5, GEMIN2, GEMIN7, GFUS, GJA3, GLUD1, GNAS, GPI, GPS2, GPX8, GRB7, GSE1, GSPT1, GTF2IRD2, HASPIN, HDGF, HEPACAM, HEXIM1, HFM1, HK1, HMGA1, HMGN2, HNRNPA1, HNRNPA2B1, HNRNPA3, HNRNPD, HNRNPH1, HNRNPH3, HNRNPM, HNRNPR, HSP90AA1, HSP90AB1, HSP90B1, HSPA5, HSPA8, HYPK, IDH1, IFFO2, IFT46, IGFBP5, IK, IKZF3, IL17RB, IL17RD, IL9R, INTS4, ITPRIPL2, JUP, KDM6B, KIAA2012, KLF15, KLHDC2, KMT2D, KRT18, KRT19, KRT7, KRT8, KRT80, KRTCAP2, LARP1, LARS1, LGALS3BP, LGALS7B, LHX9, LIMS1, LLPH, LRRC37A, LRRC75A, LSAMP, LY6E, MAL2, MATR3, MAX, MAZ, MCFD2, MDH2, MDN1, MFSD2A, MICAL2, MISFA, MMS22L, MOCOS, MRPL47, MRPS10, MRPS16, MRPS17, MRPS28, MT1X, MTCL2, MUC5B, MYO1C, MZB1, NAA38, NACC2, NANS, NAP1L1, NCOA2, NDRG1, NDUFB5, NHERF1, NHERF2, NME1-NME2, NOC2L, NOL9, NOVA2, NPM1, NUCKS1, NUCLEOLIN, NUDT4, NUFIP2, OAZ3, ODC1, OIT3, OS9, OSBPL10, OST4, P2RY6, P4HB, PAFAH1B2, PALM, PAQR7, PARD6G, PARP1, PBX1, PCBD2, PCBP2, PCMT1, PCNX2, PCYOX1, PDCD1LG2, PDGFA, PDIA4, PEAK3, PFN1, PHF6, PIGU, PIM2, PKIA, PKM, PLBD2, PNKD, POC1B, POLD2, POLR2A, POLR2E, POLR2G, PPIA, PPP1R14D, PPP1R3D, PPP2R2D, PPP4C, PRDX1, PREX1, PRKCD, PRKRIP1, PROB1, PROKR2, PRXL2C, PSG9, PSMD4, PTMA, PTMS, PTPA, PTPRD, PTPRF, PXDN, RAB5C, RABEP2, RABGAP1L, RABGGTA, RAC1, RACK1, RAN, RANGAP1, RARA, RBM23, RBM25, RDH10, RGPD2, RHOB, RNF122, RNF213, RPL11, RPL13, RPL13A, RPL14, RPL18A, RPL19, RPL23, RPL23A, RPL24, RPL27, RPL27A, RPL3, RPL30, RPL31, RPL34, RPL37, RPL39, RPL4, RPL7, RPL7A, RPL8, RPLP0, RPLP1, RPLP2, RPS10, RPS11, RPS14, RPS16, RPS18, RPS19, RPS2, RPS23, RPS24, RPS27L, RPS29, RPS3, RPS6, RPS8, RPS9, RRM2, RRP7A, RTN4, RYK, S100A14, S100A16, S100A4, S100A6, SAMD12, SBNO1, SDC1, SDHAF3, SDS, SEC14L1, SEC16A, SEC24C, SEC24D, SELENBP1, SEMA3C, SEPTIN9, SERBP1, SERF2, SERINC2, SERP1, SET, SF1, SFPQ, SHISA2, SIGMAR1, SLC1A5, SLC25A36, SLC25A6, SLC2A1, SLC35D4, SLC38A2, SLC38A5, SLC39A1, SLC41A1, SLC44A2, SLCO5A1, SMAD2, SMCO4, SMG1, SMURF2, SND1, SNU13, SNX27, SOX12, SPECC1, SPINT2, SREBF1, SRGAP1, SRP14, SRRM4, SRSF6, SSBP2, ST13, STARD10, STARD3, STAU1, STEAP1B, STRN3, STS, STX3, SUFU, SUMF1, SUSD2, TAFAZZIN, TAGLN2, TARBP1, TATDN1, TBC1D31, TECR, TEDC1, TEKT4, TENT4A, TFRC, TGFB3, TINAGL1, TKT, TMBIM6, TMED10, TMED2, TMED9, TMEM109, TMEM144, TMEM165, TMEM184C, TMEM240, TMEM45A, TMEM65, TMSB10, TNPO2, TNRC18, TOMM22, TOP3A, TPD52, TPM3, TPT1, TRAM1, TRIM65, TRPV1, TSEN15, TUBA1B, TUBB, TULP4, UBA52, UBAC1, UBAP2L, UBB, UBC, UBE2D2, UNC45B, UPK3B, UQCC6, UQCRH, VAMP8, VEGFA, VTCN1, WDR70, WFDC8, WIPF2, WNT2B, WNT7A, XBP1, XPO1, YWHAB, ZNF273, ZNF395, ZNF485, ZNF700, ZNF90, ZSCAN12, ZSCAN4, ZWINT

Column: gb-2011-12-8-r72-S9.TXT--gene2
Genes (369): ABCA1, ACTB, ACTL6A, ACTR8, AKAP6, ALDOA, ANHX, ANKFN1, ANKRD11, ANKRD30BL, ANKRD40, ANP32B, APBB2, APC2, AQP3, AQR, ARB2A, ARHGEF17, ARHGEF39, ARIH1, ASPH, ATAD2, ATP5F1B, ATP5MC2, ATP6V0C, BCAT1, BHLHE40, BIRC5, BNIP3, BPI, BRI3BP, BSG, C10orf67, C11orf58, C12orf76, C19orf33, C20orf96, C5orf34, C8orf33, CA12, CADPS, CALM1, CALR, CANX, CAP1, CAPN2, CARD11, CATSPERB, CBX2, CBX3, CCDC125, CCDC85B, CCL22, CDC6, CDK12, CDKL3, CENPV, CEP120, CERS5, CFAP74, CFL1, CFLAR, CHAMP1, CHD7, CHFR, CHM, CIC, CLDN11, CLEC16A, CLOCK, CNDP2, COP1, COPS6, COPS7B, CORO2A, COX6B1, CPNE1, CRAT, CREB3L4, CRTC2, CSDC2, CSF1R, CSTPP1, CTNNA3, CTSA, DDR2, DDX21, DDX3X, DENND2C, DENND5A, DGKB, DHRS1, DHRS2, DIAPH1, DMXL1, DNAH2, DNAJC18, DTWD2, DZIP1L, EBP, EEF1A1, EEF2, EIF2B5, EIF3H, EIF3M, ELAPOR2, ELOA, ENSA, ERBB2, ERBB3, ERGIC1, ESRRA, EZR, FADS3, FASN, FAU, FCMR, FKBP10, FLVCR1, FOXK1, FRMD5, FTH1, FUS, GABARAP, GAPDH, GATA2, GNAI2, GNPDA1, GPC5, GRM6, GSDMB, GSE1, H3-3B, HERC2, HFM1, HMGB1, HNRNPA1L3, HNRNPA2B1, HNRNPD, HNRNPL, HNRNPUL1, HSP90AA1, HSP90AB1, HSPB1, HYPK, IL9R, INTS4, IRF1, ITGA9, ITPR2, JPH1, KANSL1, KNG1, KRT18, KRT19, KRT4, KRT7, KRT8, KRT86, KRTAP21-1, LARGE1, LARP1, LDHA, LIMD1, LPP, LRRFIP2, MANBA, MAPK3, MCF2L, MECOM, MED15, MED24, MED8, MET, MIDEAS, MIEN1, MISP, MLPH, MOSPD2, MREG, MT2A, MTBP, MTDH, MTERF4, MTO1, MUC5B, MZB1, NCALD, NCOR2, NDUFB9, NEMF, NGB, NHERF1, NLRP11, NPM1, NRSN1, NUCKS1, NUCLEOLIN, NUDT19, NUFIP2, NXPE1, ODAD4, OIT3, OSGIN2, OXR1, OXSR1, P3H4, PAICS, PARD6G, PCBD2, PCBP2, PCDH1, PCNP, PCNX1, PDE4DIP, PEDS1, PGAP1, PHAX, PHF6, PIGS, PKIA, PKM, PKNOX2, PKP4, PLXND1, PNPLA8, POLR2D, POLR2E, POM121, POU3F2, PPDPF, PPIP5K1, PRDX5, PROSER3, PRR11, PSAP, PSMA1, PSMD3, PTMA, PTTG1IP, RAB3D, RAB3GAP2, RAB5C, RAB7A, RAC1, RALGPS2, RARA, RBMS3, RHBDD1, RHEBL1, RHOB, RIC1, RIN2, RNF19A, RPL14, RPL19, RPL23A, RPL29, RPL3, RPL37A, RPL4, RPL41, RPL7, RPL7L1, RPLP2, RPS2, RPS24, RPS3, RPS4X, RSPO1, RTF1, RYR2, S100A16, S100A6, SACK1H, SAMD4B, SAR1A, SET, SETD3, SETD4, SF3A3, SHPK, SIPA1L1, SKIDA1, SLC1A5, SLC25A39, SLC25A6, SLC35F1, SLC38A1, SLC39A12, SLC4A7, SLCO5A1, SMYD2, SMYD4, SNAP29, SND1, SNTB1, SPINT1, SRP14, SRRM2, SSX2, STAU2, STK11, STS, SULT1A1, SUPT20H, SUSD2, SYT11, SYTL3, SZT2, TAGLN2, TAOK1, TBL1X, TBP, TDG, TECPR2, TET3, TEX14, TFAM, TFDP2, THRA, THSD4, TJP2, TMC6, TMED2, TMEM207, TNFAIP2, TOMM20L, TOMM22, TOP2A, TOX2, TP53I11, TPD52, TPD52L2, TPGS2, TPK1, TPST2, TRPS1, TTBK2, TUBB, TUBB6, TUFM, TULP4, UBA52, UBB, UBC, UCP2, UEVLD, UNC45B, UQCC6, URGCP, USP22, USP30, VAMP5, WAC, WEE1, XPO1, YWHAB, YWHAE, YY1, ZBTB4, ZDHHC2, ZDHHC3, ZNF296, ZNF425, ZNF462, ZNF704, ZNF713, ZSCAN22

Column: gb-2011-12-8-r72-S9.TXT--gene_name1
Genes (516): ABLIM1, ACAD10, ACLY, ACOT8, ACTA2, ACTB, ACTR2, ADCY6, ADGRG1, AFG3L2, AFMID, AHCYL1, ALDH3B2, ALDOA, AMZ2, ANKHD1, ANKRD13A, ANKRD28, ANKRD30BL, ANP32B, ANXA11, ANXA6, APBB2, APLP2, APP, AQP3, ARFGEF1, ARGLU1, ARHGDIA, ARHGEF12, ARHGEF26, ARHGEF39, ARL11, ARL6IP1, ARNT2, ARPC1B, ASTN2, ATAD2, ATF6B, ATIC, ATN1, ATOX1, ATP2B1, ATP5F1A, ATP5F1B, ATP5MC3, ATRN, ATXN2, AUP1, BDH1, BIRC5, BLTP2, BRI3BP, BUD23, C11orf58, C19orf25, C8orf33, CACNA2D2, CALM1, CALR, CANX, CAP1, CAP2, CARD14, CARMIL1, CCDC142, CCDC144A, CCDC150, CCDC85C, CCND1, CCNL2, CD82, CDK12, CDKN1C, CDS2, CEP120, CERS4, CIAO1, CKAP4, CLU, CNTN1, COG7, COL19A1, COPG1, COPS6, COX14, COX4I1, CPSF1, CPT1A, CRHR1, CRYBB2, CSE1L, CTDSPL, CTSD, CYCS, CYTH1, DAG1, DCTN4, DDX42, DGKD, DHRS2, DIAPH1, DNAAF5, DSG3, DSP, DSTN, DUSP8, DUXA, ECH1, ECHDC1, EEF1A1, EEF1D, EEF2, EIF1, EIF3C, EIF3CL, EIF3D, EIF3K, EIF4A1, EIF4B, EIF4G1, EIF4G2, EIF5A, ELF3, ELOC, ELOF1, ENO1, EPHX2, ERBB2, ERF, ERGIC1, EXOSC7, EXPH5, EZR, FAM107A, FAM110B, FAM91A1, FASN, FBL, FBXO31, FERRY3, FGD4, FGD6, FHOD3, FKBP4, FRG1, FUS, GABPB2, GABRB3, GANAB, GAPDH, GBP5, GEMIN7, GFUS, GJA3, GLUD1, GNAS, GPI, GPS2, GPX8, GRB7, GSE1, GSPT1, GTF2IRD2, HASPIN, HDGF, HEPACAM, HEXIM1, HFM1, HK1, HMGA1, HMGN2, HNRNPA1, HNRNPA2B1, HNRNPA3, HNRNPD, HNRNPH1, HNRNPH3, HNRNPM, HNRNPR, HSP90AA1, HSP90AB1, HSP90B1, HSPA5, HSPA8, HYPK, IDH1, IFFO2, IFT46, IGFBP5, IK, IKZF3, IL17RB, IL17RD, IL9R, INTS4, ITPRIPL2, JUP, KDM6B, KLF15, KLHDC2, KRT18, KRT19, KRT7, KRT8, KRT80, KRTCAP2, LARP1, LARS1, LGALS3BP, LGALS7B, LHX9, LIMS1, LLPH, LRRC37A, LRRC75A, LSAMP, LY6E, MAL2, MATR3, MAX, MAZ, MCFD2, MDH2, MDN1, MFSD2A, MICAL2, MMS22L, MOCOS, MRPL47, MRPS10, MRPS16, MRPS17, MRPS21, MRPS28, MT-ATP6, MT-CO1, MT-CO2, MT-CO3, MT-CYB, MT-ND1, MT-ND2, MT-ND3, MT-ND4, MT-ND5, MT-ND6, MT1X, MTCL2, MUC5B, MYO1C, NAA38, NACC2, NANS, NAP1L1, NBPF8, NCOA2, NDRG1, NDUFB5, NHERF1, NHERF2, NME2, NOC2L, NOL9, NOVA2, NPM1, NUCKS1, NUCLEOLIN, NUDT4, NUFIP2, OAZ3, ODC1, OIT3, OS9, OSBPL10, OST4, P2RY6, P4HB, PAFAH1B2, PALM, PAQR7, PARD6G, PARP1, PBX1, PCBD2, PCBP2, PCMT1, PCNX2, PCYOX1, PDCD1LG2, PDGFA, PDIA4, PEAK3, PFN1, PHF6, PIGU, PIM2, PKIA, PKM, PLBD2, PNKD, POC1B, POLD2, POLR2E, POLR2G, PPIA, PPP1R14D, PPP1R3D, PPP2R2D, PPP4C, PRDX1, PREX1, PRKCD, PRKRIP1, PROKR2, PRXL2C, PSG9, PSMD4, PTMA, PTMS, PTPA, PTPRD, PTPRF, PXDN, RAB5C, RABEP2, RABGAP1L, RABGGTA, RAC1, RACK1, RAN, RANGAP1, RARA, RBM23, RBM25, RDH10, RGPD2, RHOB, RNF122, RNF213, RPL11, RPL13, RPL13A, RPL14, RPL18A, RPL19, RPL23, RPL23A, RPL24, RPL27, RPL27A, RPL3, RPL30, RPL31, RPL34, RPL37, RPL39, RPL4, RPL7, RPL7A, RPL8, RPLP0, RPLP1, RPLP2, RPS10, RPS11, RPS14, RPS16, RPS18, RPS19, RPS2, RPS23, RPS24, RPS27L, RPS29, RPS3, RPS6, RPS8, RPS9, RRM2, RRP7A, RTN4, RYK, S100A14, S100A16, S100A4, S100A6, S1PR2, SAMD12, SBNO1, SDC1, SDHAF3, SDS, SEC14L1, SEC16A, SEC24C, SEC24D, SELENBP1, SEMA3C, SEPTIN9, SERBP1, SERF2, SERINC2, SERP1, SET, SF1, SFPQ, SHISA2, SIGMAR1, SLC1A5, SLC25A36, SLC25A6, SLC2A1, SLC35D4, SLC35G6, SLC38A2, SLC38A5, SLC39A1, SLC41A1, SLC44A2, SLCO5A1, SMAD2, SMCO4, SMG1, SMURF2, SND1, SNU13, SNX27, SOX12, SPECC1, SPINT2, SREBF1, SRGAP1, SRP14, SRRM4, SRSF6, SSBP2, ST13, STARD10, STARD3, STAU1, STRN3, STS, STX3, SUFU, SUMF1, SUSD2, SZT2, TAF15, TAGLN2, TARBP1, TATDN1, TBC1D31, TECR, TEDC1, TEKT4, TENT4A, TFRC, TGFB3, TINAGL1, TKT, TMBIM6, TMED10, TMED2, TMED9, TMEM109, TMEM144, TMEM165, TMEM184C, TMEM240, TMEM45A, TMEM65, TMSB10, TNPO2, TNRC18, TOMM22, TOP3A, TPD52, TPM3, TPT1, TRAM1, TRIM65, TRPV1, TSEN15, TUBA1B, TUBB, TULP4, UBA52, UBAC1, UBAP2L, UBB, UBC, UBE2D2, UNC45B, UPK3B, UQCC6, UQCRH, VAMP8, VEGFA, VTCN1, WDR70, WFDC8, WIPF2, WNT2B, WNT7A, XBP1, XPO1, YWHAB, ZNF273, ZNF395, ZNF485, ZNF595, ZNF700, ZNF90, ZSCAN12, ZSCAN4, ZWINT

Column: gb-2011-12-8-r72-S9.TXT--gene_name2
Genes (384): ABCA1, ACTB, ACTL6A, ACTR8, AKAP6, ALDOA, ANKFN1, ANKRD11, ANKRD30BL, ANKRD40, ANP32B, APBB2, APC2, AQP3, AQR, ARB2A, ARHGEF17, ARHGEF39, ARIH1, ASPH, ATAD2, ATP5F1B, ATP5MC2, ATP6V0C, BCAT1, BHLHE40, BIRC5, BNIP3, BPI, BRI3BP, BSG, C10orf67, C11orf58, C12orf76, C19orf33, C20orf96, C5orf34, C8orf33, CA12, CADPS, CALM1, CALR, CANX, CAP1, CAPN2, CARD11, CATSPERB, CBX2, CBX3, CCDC125, CCDC85B, CCL22, CDC6, CDK12, CDKL3, CENPV, CEP120, CERS5, CFAP74, CFL1, CFLAR, CHAMP1, CHD7, CHFR, CHM, CIC, CLDN11, CLEC16A, CLOCK, CNDP2, COP1, COPS6, COPS7B, CORO2A, COX6B1, CPNE1, CRAT, CREB3L4, CRTC2, CSAG2, CSDC2, CSF1R, CSTPP1, CTNNA3, CTSA, CUX1, DDR2, DDX21, DDX3X, DENND2C, DENND5A, DGKB, DHRS1, DHRS2, DIAPH1, DMXL1, DNAH2, DNAJC18, DTWD2, DZIP1L, EBP, EEF1A1, EEF2, EIF2B5, EIF3H, EIF3M, ELAPOR2, ELOA, ENSA, ERBB2, ERBB3, ERGIC1, ESRRA, EZR, FADS3, FASN, FAU, FCMR, FKBP10, FLVCR1, FOXK1, FRMD5, FTH1, FUS, GABARAP, GAPDH, GATA2, GNAI2, GNPDA1, GPC5, GRM6, GSDMB, GSE1, H3-3B, HERC2, HFM1, HMGB1, HNRNPA2B1, HNRNPD, HNRNPL, HNRNPUL1, HSP90AA1, HSP90AB1, HSPB1, HYPK, IL9R, INTS4, IRF1, ITGA9, ITPR2, JPH1, KANSL1, KNG1, KRT18, KRT19, KRT4, KRT7, KRT8, KRT86, KRTAP21-1, LARGE1, LARP1, LDHA, LIMD1, LPP, LRRFIP2, MANBA, MAPK3, MCF2L, MECOM, MED15, MED24, MED8, MET, MICAL2, MIDEAS, MIEN1, MISP, MLPH, MOSPD2, MREG, MT-ATP6, MT-CO1, MT-CO2, MT-CO3, MT-CYB, MT-ND1, MT-ND2, MT-ND4, MT-ND4L, MT-ND5, MT-ND6, MT2A, MTBP, MTDH, MTERF4, MTO1, MUC5B, NCALD, NCOR2, NDUFB9, NEMF, NGB, NHERF1, NLRP11, NPM1, NRSN1, NUCKS1, NUCLEOLIN, NUDT19, NUFIP2, NXPE1, OIT3, OSGIN2, OXSR1, P3H4, PAICS, PARD6G, PCBD2, PCBP2, PCDH1, PCNP, PCNX1, PDE4DIP, PEDS1, PGAP1, PHAX, PHF6, PIGS, PKIA, PKM, PKNOX2, PKP4, PLXND1, PNPLA8, POLR2D, POLR2E, POM121, POU3F2, PPDPF, PPIP5K1, PRDX5, PROSER3, PRR11, PSAP, PSMA1, PSMD3, PTMA, PTTG1IP, RAB3D, RAB3GAP2, RAB5C, RAB7A, RAC1, RALGPS2, RARA, RASSF5, RBMS3, RHBDD1, RHEBL1, RHOB, RIC1, RIN2, RNF19A, RPL14, RPL19, RPL23A, RPL29, RPL3, RPL37A, RPL4, RPL41, RPL7, RPL7L1, RPLP2, RPS2, RPS24, RPS3, RPS4X, RRM2, RSPO1, RTF1, RYR2, S100A16, S100A6, SACK1H, SAMD4B, SAR1A, SET, SETD3, SETD4, SF3A3, SHPK, SIPA1L1, SKIDA1, SLC1A5, SLC25A39, SLC25A6, SLC35F1, SLC38A1, SLC39A12, SLC4A7, SLCO5A1, SMYD2, SMYD4, SNAP29, SND1, SNTB1, SPINT1, SRD5A2, SRGAP2, SRP14, SRRM2, SSX2, STAU2, STK11, STS, SULT1A1, SUPT20H, SUSD2, SYT11, SYTL3, SZT2, TAF15, TAGLN2, TAOK1, TBL1X, TBP, TDG, TECPR2, TET3, TEX14, TFAM, TFDP2, THRA, THSD4, TJP2, TMC6, TMED2, TMEM207, TNFAIP2, TOMM20L, TOMM22, TOP2A, TOX2, TP53I11, TPD52, TPD52L2, TPGS2, TPK1, TPST2, TRPS1, TTBK2, TUBB, TUBB6, TUFM, TULP4, UBA52, UBB, UBC, UCP2, UEVLD, UNC45B, UQCC6, URGCP, USP22, USP30, VAMP5, WAC, WASHC1, WEE1, XPO1, YWHAB, YWHAE, YY1, ZBTB4, ZDHHC2, ZDHHC3, ZNF296, ZNF425, ZNF462, ZNF704, ZNF713, ZSCAN22
